Paper: PMC11740643
Gene lists read by software from the paper's tables and supplementary files (Rummagene). Names were converted to human gene symbols, whatever the organism studied; row order is not kept.

Column: 12891_2025_8273_MOESM1_ESM.xlsx-Diff-Gene
Genes (46): ADIPOR2, AOX1, ASAH2, ATP1A4, C5orf22, CCL3, COMT, CSF1, CTSB, CXCL16, DACH1, FXYD2, G6PC3, G6PD, GAA, HIBADH, HMGB1, HMOX1, IGF1R, MBLAC1, MEFV, MMP1, MPL, MUSTN1, NCOA1, NGF, ORC4, P2RY6, PPARG, PRPSAP1, PXDNL, RTKN2, SAA1, SF1, SGK1, SIRT1, SLC17A5, SMARCC1, SNCG, SPCS3, SPP1, STAT3, TGFB1, TNF, TREM1, ZNF730

Column: 12891_2025_8273_MOESM1_ESM.xlsx-Rcircos_geneLabel-Gene
Genes (626): A1CF, ABCA1, ABCB1, ABCC4, ABCC8, ABCC9, ABCF1, ABCG1, ABCG2, ABL1, ABT1, ACAD10, ACE, ACSM1, ACSM2A, ACSM2B, ACSM5, ACVR1B, ACVR2A, ACVRL1, ADA, ADAM15, ADH1A, ADH1B, ADH1C, ADIPOQ, ADIPOR2, ADIRF, ADK, ADM, ADPGK, ADRB3, ADSL, AGL, AGT, AKT1S1, ALB, ALDH16A1, ALDH1A2, ALDH2, ALPK1, ALX4, AMPD1, AMPD3, ANK1, ANKH, ANKRD55, ANO5, AOX1, AP4M1, AP5B1, APOA1, APOA5, APOB, APOC3, APOE, APPL1, APRT, AR, ARHGAP9, ARID1B, ARID2, ARID5B, ARL4A, ARNT, ASAH2, ASB10, ASH1L, ATG16L1, ATG2A, ATIC, ATM, ATP1A4, ATXN2, B2M, B3GNT4, B4GALT1, BAZ1B, BCAS3, BCL2L1, BCL7B, BDKRB2, BLK, BMPR2, BRSK2, BTN2A1, BTN2A2, BTN3A1, BTN3A2, BTN3A3, C12orf43, C17orf78, C5orf22, CACNA2D3, CACNA2D4, CALML4, CARD8, CASP1, CASQ1, CAT, CCDC88B, CCL2, CCL3, CCS, CD14, CD160, CD2, CD40LG, CD44, CDC42BPG, CDK5RAP3, CDKN2AIP, CEL, CFTR, CHKA, CHUK, CLCNKB, CLDN24, CLIC5, CLNK, CNIH2, CNPY4, CNTN5, CNTNAP2, COG2, COL21A1, COMT, COX5A, CPT2, CRP, CSF1, CSF2, CSF3R, CST3, CST9, CTSB, CUX2, CXCL16, CXCL8, CYP1A2, CYP2C19, CYP2C8, CYP2C9, CYP2D6, CYP2E1, CYP3A4, CYP4B1, DAB2, DACH1, DAP3, DARS2, DBNDD1, DCTN2, DDRGK1, DGUOK, DMP1, DNAJB11, DPF2, DRD5, DST, EGF, EIF1AD, EN1, ENO3, EPB42, EPO, ERC1, ERCC6, ESRRA, ETV1, EVA1A, F2, FAH, FAM13C, FAM25A, FAM53A, FANCE, FBP1, FBXL14, FBXO22, FCGR3A, FDPS, FFAR2, FGF5, FGFR2, FHL3, FLT3, FOXA2, FOXP3, FRK, FRMD4B, FRMD8, FSTL4, FXYD2, FYN, G6PC2, G6PC3, G6PD, GAA, GABPA, GAD1, GAL, GALNTL5, GATA1, GBE1, GCG, GCK, GCKR, GDA, GDPGP1, GGNBP2, GHRL, GLIS3, GLUD1, GPHRA, GPI, GPT, GRID1, GYG1, GYS1, GYS2, HBB, HDAC7, HFE, HGF, HIBADH, HLA-A, HLA-B, HLA-C, HLA-DQB1, HLA-DRB1, HLF, HMGB1, HMGCR, HMGN4, HMOX1, HNF1A, HNF1B, HNF4A, HNF4G, HP, HPD, HPRT1, HRH2, HSPA8, IDH2, IFNA2, IFNB1, IFNG, IGF1, IGF1R, IGF2, IGFBP1, IL10, IL12B, IL17A, IL17REL, IL18, IL1A, IL1B, IL1R1, IL1RAPL2, IL1RN, IL2, IL23R, IL2RA, IL31, IL37, IL4, IL6, IL6R, INHBB, INHBC, INHBE, INS, INS-IGF2, INSL6, INSR, ITIH4, JAK1, JAK2, JAZF1, KAT5, KCNJ1, KCNJ11, KCNJ2, KCNQ1, KCTD7, KIF12, KIF26B, KLC2, KLF11, KMT2E, KRTCAP2, KTN1, LDHA, LDHD, LDLR, LEP, LHFPL3, LHX1, LIPC, LMNA, LPA, LPL, LPXN, LRP1, LRP2, LRP6, LRRC43, LTBP3, MAF, MALRD1, MAOA, MAP3K11, MAP4K2, MAPKAPK5, MAPT, MBLAC1, MC4R, MED27, MEFV, MEN1, MEPE, MFN1, MICA, MITF, MLKL, MLXIP, MLXIPL, MMP1, MMP14, MMP2, MMP3, MMP9, MMRN2, MPL, MSMB, MTHFR, MTNR1B, MTX1, MUC1, MUS81, MUSTN1, MYD88, MYH9, MYL2, MYO9A, NAA25, NAP1L5, NCKAP5, NCOA1, NCOA2, NCOA3, NEK3, NEUROD1, NFAT5, NFE2L2, NGF, NGRN, NIPAL1, NIPSNAP3B, NLRP1, NLRP3, NOD2, NPHP1, NPHP3, NPHP4, NPPB, NR1H3, NR5A2, NRBP1, NRG4, NRXN2, NTNG2, NTRK2, NUTM2D, OIT3, OPN4, OPRD1, OR13C3, OR13C8, ORC4, OTULIN, OVOL1, P2RX7, P2RY6, PAAF1, PAGR1, PANK2, PANX1, PAX2, PAX4, PC, PCBD1, PDE1C, PDGFRA, PDGFRB, PDK2, PDX1, PDZK1, PFKL, PFKM, PFKP, PGAM2, PHKA1, PHKA2, PHKB, PHKG2, PIBF1, PIK3C2A, PIK3CG, PKD2, PKHD1, PKLR, PNP, PNPLA3, POLA2, POLD3, POLR3C, POMC, PON1, POP1, PPARA, PPARD, PPARG, PPARGC1A, PPAT, PRDM15, PRDM8, PRDX5, PRG4, PRKAG2, PRKCA, PRKG2, PRPS1, PRPS1L1, PRPS2, PRPSAP1, PRSS16, PRTFDC1, PSMD9, PSORS1C1, PTF1A, PTGDR, PTGFRN, PTGS1, PTGS2, PTK2, PTPN11, PTPRD, PTX3, PXDNL, PYCARD, PYGM, QRICH2, R3HDM2, RAD52, RARB, RASGRP2, RBFOX1, RBM14, RBM4, RELA, RELN, REN, RFX3, RFX6, RHEB, RNASEH2C, RPS6KA4, RREB1, RTKN2, RUNX1T1, RUNX2, S100A8, S100A9, SAA1, SART1, SCAF11, SCAMP3, SCAMP5, SCD, SCGN, SCYL1, SEC61A1, SF1, SF3B2, SFMBT1, SGCE, SGK1, SHROOM3, SIPA1, SIRT1, SLC12A3, SLC13A3, SLC16A9, SLC17A1, SLC17A2, SLC17A3, SLC17A4, SLC17A5, SLC22A1, SLC22A11, SLC22A12, SLC22A13, SLC22A4, SLC22A6, SLC22A7, SLC22A8, SLC28A2, SLC28A3, SLC2A2, SLC2A5, SLC2A6, SLC2A9, SLC37A1, SLC37A3, SLC37A4, SLC38A1, SLC38A2, SLC48A1, SLC4A1, SLC6A3, SLCO1B1, SMARCC1, SMYD3, SNCG, SOCS3, SOX6, SPATA31H1, SPCS3, SPG21, SPIN1, SPP1, SPTA1, SPTB, SRC, SRPK2, SST, SSUH2, STAT3, STC1, SUCNR1, SUPT3H, SV2B, SYK, SYNRG, TACR1, TAF11, TAF6, TAX1BP1, TBL2, TBX21, TBXAS1, TEC, TERT, TET2, TFAP2A, TFF3, TFRC, TGFB1, THAP1, THBS3, TIMP1, TLR2, TLR4, TMEM171, TMEM174, TNF, TNFRSF10B, TNFRSF11A, TNFRSF1A, TNFRSF1B, TNFSF11, TOLLIP, TOP2B, TPST1, TRAF1, TRAFD1, TREM1, TRIM46, TRIM72, TRMT112, TRPA1, TRPM2, TRPT1, TUBB, TUBB1, UBA5, UBE2Q2, UCP2, UFC1, UFL1, UFM1, UGT1A1, UGT1A10, UGT1A3, UGT1A4, UGT1A5, UGT1A6, UGT1A7, UGT1A8, UGT1A9, UMOD, USP2, VCAM1, VDR, VEGFA, VIM, VSTM4, WDR1, WDR11, WDR4, WFS1, WNT5B, XDH, XK, XPNPEP3, ZFPL1, ZNF322, ZNF518B, ZNF639, ZNF710, ZNF730, ZSCAN31

Column: 12891_2025_8273_MOESM1_ESM.xlsx-LASSO_gene-TGFB1
Genes (6): ASAH2, CSF1, PPARG, SGK1, SMARCC1, SNCG

Column: 12891_2025_8273_MOESM1_ESM.xlsx-PPI-IGF1R
Genes (16): AOX1, ATP1A4, CCL3, FXYD2, G6PC3, G6PD, HIBADH, HMGB1, NCOA1, PPARG, SIRT1, SMARCC1, STAT3, TGFB1, TNF, TREM1
